Source: Rummagene, which extracts columns of genes from supplementary tables. Genes are given as human symbols even where the study used another organism, and not in the table's order.

Genes (1667): BSG, PRKAR1A, USP5, FCN1, CCT7, VAMP3, NAP1L4, RAB6A, SH3BGRL3, BROX, FLOT2, PGM2L1, HNRNPD, PEBP1, NDUFB8, AP3B1, PSMD11, ACAT1, ATP1A1, RO60, GIMAP4, ADH5, PRPSAP1, LRRFIP2, RAD23B, U2AF2, MAPKAPK2, GMFB, VASP, WDFY1, ATP6V1C1, LAMP2, ORMDL3, TKT, CTSC, KCTD12, RAB8B, NEK9, PIK3CB, ITGB2, SLC4A1, SLC25A11, SKIC8, SURF4, HNRNPF, ITGB1, RPS5, STIP1, IST1, UQCRC2, PLEKHO2, ICAM2, MYL6, ABHD10, SLC25A20, NCKAP1, ALDH16A1, NUCB2, PGK1, HSPH1, DNAJB11, RPL30, LMNB2, SNX6, NAPG, EXOC5, PFDN2, DOK2, ATP5MF, HLA-A, GMIP, STK4, GPX1, GLRX5, CRYZ, EIF4G1, RP2, HEBP1, LSM3, SLC44A2, SYK, SHMT2, ARHGDIA, NMT1, ACO2, ATP6V1A, RPL7, GIT1, PLEK, SAMHD1, LYPLAL1, RALB, ACTR2, DCTN3, PRUNE1, ECHDC1, CHMP4B, LAT, ANXA6, BLMH, CLIC4, FHIP2A, CYRIB, HINT1, UBE2I, PLEKHF1, GSK3B, SF3B2, RPS4X, UBE2H, DBNL, PYCARD, MAPRE1, RPL9, COPG1, PFN1, G3BP1, FCER1G, KIF5B, BRK1, ERBIN, STRN, DHX9, CSNK2B, AGL, ARPC4, PITPNA, RAB27B, ITGB3, IPO5, PPME1, FUS, COX5B, SYCP1, IMPA1, HNRNPM, ASL, GRK2, TXNL1, FAM162A, AFG3L2, DCTN1, CTPS1, REEP5, DLD, PABPN1, RPS7, TBCA, VAT1, TF, AKR1A1, TARS1, SIRT2, CIAPIN1, ANO6, PDLIM5, ACTR1B, MSN, PMVK, MTMR12, RAP1B, BID, PLCG2, HS1BP3, ALOX12, HNRNPH3, DCXR, KATNAL2, LANCL1, PAK2, NAGK, RPLP1, HK1, TAB1, SVIP, UBE2L3, CHORDC1, RAC2, HSPA8, BLVRB, GOLGA2, EMILIN1, VCL, XPOT, DDX17, MANF, CCL5, CYBA, SLC25A24, LNPEP, DAD1, VAPB, YWHAZ, USP47, DIAPH1, COPS3, MBOAT7, TUFM, SBDS, NSDHL, KPNB1, RPS21, ITGAL, ATG3, SNX5, COX5A, EPS15L1, PSMD3, CDC37, ATP5MK, STING1, ESYT2, CAST, EPS15, LAMTOR2, PDCD10, ACP1, RDX, MAP3K5, PAFAH1B2, ERP44, TRA2B, TFAM, DOK3, SLC25A6, ITGA2, FKBP2, CALU, EIF3K, STAT1, CMTM6, GAPVD1, IL18, VDAC3, EIF3F, HIKESHI, NAPA, CALR, RAB29, DCUN1D1, ZYX, EIF4G3, LUC7L2, DDB1, PLP2, FGG, SYTL1, CPNE1, CIRBP, RABGAP1, THBS1, NEXN, FAH, ELANE, AIF1, ITPR3, AKR7A2, ERAP1, CHP1, MYO1F, PTPA, HSPD1, PURA, ATE1, VPS29, SPTBN4, PF4, SNRPD2, RPS8, IFI16, G6PD, AKT2, LMAN2, RDH11, CD226, COMT, ATP5ME, RPN2, PSMD14, GOT1, TMBIM1, VAPA, CRK, P4HB, ANXA5, FDPS, RHOC, ME2, DNM2, AP3M1, PSMC1, PSMD2, CCT6A, RAB18, ACLY, EIF3H, SDHB, PFDN5, PSMD7, SND1, LCP1, LBR, CYBC1, PSMB3, YARS1, AHCY, SUB1, PSME2, FERMT3, MYO5A, APOBEC3G, PSTPIP2, PAIP1, PPP1CB, PSMA3, RAN, TACC1, UBE2O, ATP8A1, XPO7, TRIM21, USP15, SFXN3, PPP2CB, ANXA11, ARRB1, PA2G4, XRCC6, SEC23A, TMCO1, MX2, CACYBP, WDR44, RPL23A, IRAG2, TPI1, DLAT, LPP, ITGA6, ATP6V1F, CAPZA1, SSR1, SYNCRIP, ABRACL, GNAS, EIF3E, NDUFB3, NIPSNAP2, PSMD9, PGD, IDH1, CD47, SEC13, HSD17B11, ARHGEF7, PARK7, ETFA, GCA, SMS, HM13, AGTRAP, SH3BGRL, RARS1, RHOF, C1QBP, HARS1, SLC16A3, RPS13, PRDX4, USP14, MYH14, TRIM58, SEC11A, VBP1, SAMM50, CPT2, ZMPSTE24, HNRNPR, PTK2, MYDGF, ERO1A, LYPLA2, UBR4, TXNRD1, GNB1, RABGGTA, RNF213, SLC3A2, NGLY1, HNRNPA0, TNPO1, EFHD2, VPS35, BIN2, PRRC1, GNB4, CTSD, GSK3A, MACROH2A1, MPP1, FAF1, UFC1, PECAM1, PRKG1, COTL1, TPST2, CARS1, TAPBP, ATP11B, TM9SF2, ANP32B, HLA-B, TMOD3, UBQLN1, DNAJA2, ANXA7, CAB39, ALDH2, ESYT1, TSN, H3C15, GLO1, RETREG3, USP7, PDAP1, PTPN12, DERA, NRBP1, CTSS, GP1BB, EIF2B1, CORO1A, NCLN, CBR1, DDX3X, ACTL6A, EIF3I, DOCK2, SPTLC1, NDUFV1, PLCB2, PFDN6, STX12, NNT, PSMB4, RAB3D, GMFG, ALDH6A1, MNDA, LIMS1, MMRN1, CLTC, AIFM1, PIP4K2B, RHOG, LYZ, ATIC, DCTN2, OGDH, ATP5PO, CLIC1, TOMM40, MOGS, NDUFA12, ACADSB, FLII, AK2, TPT1, ECPAS, BAX, H1-3, CCDC146, SERPINB6, SOD2, ARHGEF1, NUDC, JAGN1, PDHA1, HNRNPA3, UBE3C, RPN1, RASA1, PRDX5, DDX6, RNASET2, OSBPL8, NENF, COPA, PPP1R12A, TMEM109, RASGRP2, ENOPH1, STAT6, LSM2, FARSA, PDCD6, PRPSAP2, AP1M1, CDC50A, CALD1, RPL13A, PSMF1, CSRP1, UBXN1, SACM1L, YWHAH, RMDN3, SNX3, CCT4, TSTD1, CLU, GSS, CAP1, PRDX2, MAT2A, SHMT1, DNM1L, DENND3, GGCT, ILK, ALAD, HEBP2, FAM120A, TMEM33, COASY, HMGB2, PTPN7, BAG6, RAB5B, APPL1, HEXB, CCS, DNAJC8, VPS4A, ATP5F1D, GMPPB, DTD1, TOLLIP, TMEM63A, PGAM1, VSIR, CDIPT, NQO2, TCP1, SSR3, PTPRB, MAP2K3, CD63, PYGL, SEC31A, GYG1, NPLOC4, PSMD5, RAB3GAP2, NPM1, HADH, RPL12, SLK, NDUFB10, GSN, FH, GRPEL1, GSPT1, ARL6IP5, PSAP, WAS, CD84, ADSL, PSMC6, ROCK2, MAVS, RUFY1, PPP2R2A, LIMA1, TTLL12, SLC25A15, ZC3HAV1, HSD17B4, PDIA6, PSMD1, WASF2, FKBP15, AGK, TSPAN14, ATP5PD, HNRNPK, CYB5R1, PHB2, LDHA, ETFB, GNAI3, BASP1, NPEPPS, ENSA, EPB41, DPP3, RPL17, FIS1, ACAP2, STRIP2, PPP1R12C, RPS19, TMPO, RPL27, LMAN1, CYBB, CHKB, VPS26B, RPL35A, COA3, PPP1CA, ASAH1, ENPP4, RAB8A, TRIM23, HSPA4, ACOX1, PAICS, CAPN2, RPS12, PPA1, EBP, PRKACA, EXOC2, RAD23A, EIF3B, HNRNPH1, LDHB, ANK1, ABRAXAS2, CDC42BPB, DBI, GNA13, YWHAG, GSDMD, CCDC47, IQGAP1, TWF2, STAM, SEC61B, CD9, LAMTOR1, DOCK10, NRAS, TRAPPC5, STT3A, EIF3J, GSR, PSME1, MAP4, FN1, ZAP70, COPG2, COPZ1, CAPZB, SLC25A3, ATP5PB, RPS11, BTK, PIN1, PRKAR2B, PSMC5, PPA2, ARHGAP45, EHD3, UFM1, SAR1A, GPSM3, CSK, PRKACB, MPST, PLEC, ISOC1, MTCH2, BKGD, EIF4A1, OXCT1, PRKCA, VWA5A, SRSF1, CCT2, TPP1, PPP6R1, FUBP1, SH3GLB2, S100A11, BCAP31, NUTF2, HPSE, DBN1, IFI35, MAGT1, ACBD3, KIAA0513, ADAM10, PRDX1, RPL8, ITGB5, STK10, SCAMP1, OLA1, RPS18, GSTM3, GLRX, RPS17, HUWE1, PSMD8, BABAM2, ACTN1, GLB1, SMAP2, ADK, RAP1GAP2, HSD17B10, RPS15A, CNN2, UQCR10, NDUFA13, RHOA, DNMT1, EIF4H, CDK5RAP3, EML3, PTP4A2, HAGH, ANXA1, GRB2, RABGGTB, RPL14, HADHA, DNAJC13, ACSL1, ACTBL2, UFL1, ORM1, HNRNPC, AK3, ECI1, CYB5B, SRP14, CA2, PIK3R1, NDUFA9, ATP5MG, EEA1, GLS, LAMTOR4, PCBP1, PTRHD1, HBA1, CMPK1, STT3B, TESC, DNAJB2, STX7, INF2, IDH2, WBP2, SCFD1, TMED9, EIF3D, ANP32E, PFKL, KPNA1, PPM1A, PFDN4, WDR1, DSP, AMPD2, NAPRT, TIMM44, VARS1, HYOU1, VKORC1, RAB21, CAVIN2, AP3D1, PCYOX1L, NCSTN, SCAMP2, PTPN1, TNIK, IQGAP2, RPS27, CAND1, MTHFD1, GLRX3, KPNA4, DDRGK1, CUL2, CPNE3, TMX1, CUL3, RAB7A, SLC75A1, PTPRA, GLOD4, GANAB, ATP5F1B, TPD52, ARPC5L, ERLIN2, COG3, OSBP, CPT1A, PKN1, MT-ATP6, MPDU1, FKBP8, SNAPIN, CRKL, NIPSNAP3A, UTRN, MDH2, PGM1, APOBR, ETHE1, ABHD11, SRI, ELMO1, CLTA, MT-CO1, ENO2, TSPO, PSMB2, PPM1L, EEF1G, MVP, FGFR1OP2, CMPK2, CYB5R3, HNRNPUL2, TM9SF3, CANX, ACADM, UBA6, FKBP3, CASP3, CD59, ARHGAP18, ITGA2B, CS, BCL2L1, COPE, F13A1, MGST3, RPE, VAMP8, CAT, RPS6, UBA7, MYADM, AP1B1, S100A9, H4C1, HSD17B12, TMED10, GPX4, MTDH, TXNDC5, TMSB4X, PTK2B, SPCS3, TPP2, RPS16, ABCE1, DDOST, MCTS1, ACADVL, TBCB, ABI1, SH3GL1, PHB1, FNTA, MICAL1, BANF1, CAPN1, SMC1A, RPS6KA3, ACSL4, HNRNPU, EIF3A, DOCK8, DNAJB6, SERPINB9, PAFAH1B1, TSG101, NUCLEOLIN, S100A10, SKP1, ARHGAP17, TMX3, RAB32, DDX1, TUBB1, IER3IP1, ARHGDIB, STX4, CLTB, PLA2G4A, CPPED1, RRBP1, CISD2, RACK1, KLC1, SPTB, LONP1, EIF6, GBP1, ROCK1, COPS4, NRDC, ANXA3, VDAC2, FLOT1, PRDX6, COPB2, SQOR, STRN3, SLMAP, PRKAG1, DPYSL2, NDUFA5, CTSG, FIBP, PTBP1, RPL7A, ATL3, S100A6, TECR, SERPINA3, GLTP, UBL4A, ELOC, PRPS1, UQCRC1, VKORC1L1, ACAT2, HMGCL, UPF1, TUBB, UBE2M, PEPD, TBC1D15, PSMA1, SNRPD3, LAMP1, EEF1D, PSMC2, SPTAN1, FABP5, QDPR, ARHGAP1, RRAS, EIF4A2, SERBP1, PABPC1, PREP, GNAI2, CYCS, SPTBN1, ATP2A3, SUGT1, PRKCSH, EEF1B2, NUCB1, MPO, NDUFS1, RPS3, SCAMP3, SNX2, MT-CO2, RAB5A, VAMP7, TLN1, CTBP1, ARPC3, EMD, PFKP, WARS1, KRAS, GDI1, LAMTOR3, CSE1L, XRCC5, AKR1B1, PACS1, ITGAM, TYMP, AGFG1, TOMM70, ACTG1, AP2S1, DARS1, FLNC, UBR1, STOM, TOM1L2, TKFC, CHMP4A, PGM2, SERPINB8, RASA3, PPIF, PSMB8, SERPINA1, AHNAK, DCTN4, RAB1A, HSP90B1, RNPEP, VIM, INPP5D, ADD1, GOLPH3, CYC1, DPM1, HPRT1, MAP2K2, PRDX3, MRPL12, RAB1B, CAPZA2, ITIH1, LSP1, STAM2, NCKAP1L, EZR, PDCD4, OTUB1, HNRNPA2B1, TXNDC12, PITPNB, GYS1, PTPN11, GALK1, ANKFY1, PSMB10, SRC, HSP90AA1, TTC38, SLC25A5, RAB4A, CTSZ, COPS2, PCBP2, UMPS, PPP1R9B, TTN, TBK1, FKBP4, PSMA5, CRLF3, PMM2, SEC22B, HNRNPL, GLIPR2, PDLIM1, PRMT1, PDIA3, FHOD1, TMED2, LETM1, HECTD3, CFL1, COX6C, AP1G1, ARF5, PSMD13, RPA2, RANBP1, PSMC4, NCK2, SLC25A1, RAB14, SDHA, GNAQ, CUL4A, GORASP2, TOP2B, ACOT7, PLSCR1, PTPRJ, IRAK4, CCT8, GNS, VAV1, TPD52L2, DLST, PPIA, FLNA, NDUFB9, NACA, ARAP1, ATP5F1C, HLA-C, APMAP, CD44, OSTF1, VPS4B, XPNPEP1, NUDT3, PSMC3, TSC22D4, ACAA2, USP9X, DNAJA1, RBBP4, DPP7, DNPEP, YIF1B, VPS28, DNAJC3, MAPRE2, PRF1, STX11, TMED7, TIAL1, CNPY3, VCP, ECH1, UQCRB, CBX3, PYGB, UCHL3, EML2, PSMA2, HLA-DRA, TUBA4A, RAB10, TMEM165, KTN1, ERH, RUVBL1, YWHAE, PIP4K2A, TOR4A, BLVRA, RAP2B, MAP2K1, EHD4, EIF3M, DHX15, KIF13B, TPM4, ACOT9, HSPE1, IDH3A, NAP1L1, RPL23, HLA-G, ZW10, RNH1, NECAP2, APOA1, ANP32A, DIABLO, PPCS, UQCRFS1, NDUFS3, PDIA5, MACF1, TAGLN2, ETF1, RPS3A, GNG5, CCT5, COPS8, NFU1, SSR4, DMTN, TST, HOOK3, ESD, TMED4, AIMP1, SUCLG1, CDV3, SNX1, GSTP1, STXBP2, S100A4, TFRC, RPL10A, CORO7, TOR1A, LRRC59, NDUFS2, FARSB, STK39, PPP1R7, AP2M1, PSMA7, AARS1, ARMC8, PGRMC2, ARF4, UCHL5, ARPC1B, ELAVL1, RPL22, NDUFA6, ECHS1, PPP3CA, EEF2, NAXE, ACAA1, PCK2, CERS2, LTA4H, CHMP1A, PRKDC, PSMD12, CKAP5, PSMA4, EIF4B, HSPA5, ARHGAP4, RPL11, DTYMK, CD2AP, CORO1B, RAB2A, ALDH9A1, GET3, RBMX, ARPC2, CLIP1, GCLM, PSMB7, MTOR, SPCS2, AHCYL2, FBP1, VTA1, BOLA2, DDX39B, PPP3R1, HSPB1, HSPA9, MAPK1, AP1S2, SF3B3, ARF6, PRKAR2A, UROD, MDH1, CLINT1, MAPK14, UGGT1, LASP1, STK26, ATP6V1H, IPO7, NARS1, ARHGAP6, PPBP, MYO18A, SPTA1, FAM114A2, STXBP5, BET1, IMMT, NDUFS4, MAP1A, SFPQ, ARL1, SRPRB, HP1BP3, ARFGEF1, TMED1, RSU1, RPRD1B, HSP90AB1, FTH1, STRAP, MTAP, EEF1E1, CD99, SEC24C, ANO10, ACTB, UBA3, SCP2, SLC2A1, MAP1S, COPS5, FGB, EIF4G2, PSMB6, DECR1, ACTN4, CA1, PTPRCAP, DRG1, PSMD10, ITPR2, EIF5B, RGS19, SGTA, NLRX1, MIF, PSMA6, NONO, PPP6C, MCU, TOR1AIP1, APEH, SDF2L1, CYFIP1, DDI2, HLA-DRB1, ATP6V1G1, AP2B1, SNAP29, SMC3, UBTF, F11R, SUMF1, AIMP2, DNAJB1, SNX17, PDE5A, RAB27A, SERPINB1, STAT5B, ARL8A, DERL1, METAP1, NDUFAB1, ACO1, KPNA3, CHMP6, NAA15, ITPR1, ALDOA, H1-5, RHEB, CDC42, PPM1B, GOLT1B, SUCLA2, HADHB, NT5C3A, GDI2, SPARC, APRT, HBD, FGA, SCYL2, RAP1GDS1, SLAIN2, VPS13C, NDUFA3, COPS7A, PDHB, RTRAF, ERP29, NDUFV2, IARS2, DYNLL2, OPA1, RGS10, DOK1, EIF2S1, EIF2S2, PPM1F, GSTM1, TMEM167A, DNAH2, PPIB, PRKCD, SKAP2, YWHAQ, WIPF1, CNP, NDUFB1, UNC13D, HINT2, EIF4E, DDAH2, AP2A1, MOB1A, ARHGEF2, ABHD16A, GLYR1, PSMD6, ATP6V1E1, STXBP3, EML4, PGLS, YES1, LGALS1, EMC1, KHSRP, B2M, SEC61A1, PTMA, FKBP5, ACTR3, GPI, RTCB, PI4KA, RPLP2, TBXAS1, PLIN3, RPS10, TAOK3, KIF2A, GP1BA, MAT2B, ARCN1, PFAS, FBXO7, USP24, VDAC1, TMT1A, TRIM25, GSTK1, NDUFS7, GSTO1, IPO9, TMEM43, ENO1, GGH, PARVB, MAN2B1, CAPNS1, DUSP3, NME2, GRK6, FASN, STK38, ACTR1A, LRPPRC, LRRFIP1, GART, DSTN, SELENOT, RPS23, SELP, MYH9, TUBA1B, ATL1, RAB6B, UNC45A, CTSA, SUCLG2, UBA1, FYB1, RAB5C, RAB37, TRAPPC3, ADRM1, EIF3L, FKBP1A, INPPL1, LYN, IKBKG, TXN, LDLRAP1, NME1, ARHGEF6, PACSIN2, LMNA, C3, LARS1, AHSA1, SNAP23, XPO1, PSMB1, MYO1G, RTN4, SRM, EPRS1, SH3GLB1, SSBP1, RTCA, PTPRC, TXNDC17, HPCAL1, CHMP2A, GOT2, TBC1D13, PSMD4, STIM1, ENDOD1, GRAP2, REXO2, ARL6IP1, ARPC5, NMI, TNFAIP8, HBB, STOML2, GPD2, IL16, CAMK1, MYCBP, HDHD2, PPP2R5A, NUDT5, ANXA4, PCMT1, GRHPR, RPL5, LRRC47, PRKCB, ADPGK, PEX11B, PGRMC1, LRBA, ACSL5, ATP5F1A, LCP2, TNPO3, HDGF, NSFL1C, TAP1, ALOX5AP, ABCF1, SPN, LXN, DHRS7, PPP6R3, GBE1, UBE2V1, PNP, CHCHD3, NIBAN1, RPSA, NAE1, OXSR1, CAD, CCT3, KCNAB2, ARL8B, PRKAA1, NBEAL2, COPS6, CD74, ATP2A2, LPCAT3, SLC27A4, ZZEF1, ATP6V1B2, TMED5, COX7A2, COPB1, CAPG, ATP5PF, BCAP29, PAXX, TAP2, UBASH3B, DYNC1H1, LAP3, COXFA4, NAMPT, TGFB1, IVD, SSB, GSTM2, SPCS1, DENR, RPS25, TUBB4B, ELOB, GPS1, STK24, NSF, RPS14, PTGES3, SKIC3, MTPN, CNDP2, GAPDH, AIP, STAT3, ERGIC1, USO1, KARS1, TALDO1, CDS2, ASAP1, RPIA, TM9SF4, PDIA4, ADD3, NIT1, YKT6, COX4I1, HIBCH, MPI, RTN3, NHERF1, RAB4B, PTPN6, TPM1, SOD1, ABHD14B, CORO1C, EHD1, TFG, NHLRC2, NDUFA8, APPL2, HGS, HACD3, MOB4, RAB31, EIF5, TUBA1A, SYNE1, CZIB, PICALM, TARDBP, DCD, RUVBL2, SFXN1, SCCPDH, ALDH1A1, M6PR, TTC1, PLPBP, CSTB, GUSB, TUBB2A, RPS20, ATAD3A, RER1, TPM3, HCLS1, S100A8, PKM, PPP2R1A, EDC4, RTN1, MTSS1, PDCD6IP, LZIC, RPS2, ALDOC, UBE2K, SRSF7, DYNLL1, MESD, ARHGAP25, ATP6V0D1, PRNP, HMGN2, HLA-E, PSMB9, SNX12, MLEC, YWHAB, MYLK, NEK7, SLC35A4, LYPLA1, UGP2, LMNB1, GRIPAP1, PPP1CC, APOOL, BZW1, DYNC1LI1
Column: pone.0281757.s002.xlsx-Revised_table_1-Unnamed_40
Caption: clustering of all samples. The variability between samples was very low as shown in **S2 File**  (XLSX)  Click here for additional data file

Paper: PMC9928017
